Paper: PMC5736463
Gene lists read by software from the paper's tables and supplementary files (Rummagene). Names were converted to human gene symbols, whatever the organism studied; row order is not kept.

Column: v1.xml-Table_1-Primer
Genes (9): FLT1, HPRT1, POSTN, RUNX2, SNAI1, SNAI2, TWIST1, ZEB1, ZEB2
